Paper: PMC12669689
Source: Rummagene, which extracts columns of genes from supplementary tables. Genes are given as human symbols even where the study used another organism, and not in the table's order.

Column: 42003_2025_9110_MOESM5_ESM.xlsx-Verstraete_et_al_Volume_FOp_par-subject
Genes (19): RPS23, FAU, HTR1E, RPS18, RPS17, RPS26, RPS28, PSMD1, RPS21, RPS19, RPS13, RPS29, RPS5, RPS15, RPS20, RPS25, RPS16, RPS24, RPS27
